Gene lists read by software from the paper's tables and supplementary files (Rummagene). Names were converted to human gene symbols, whatever the organism studied; row order is not kept.

Genes (5): AMACR DMPK ERMAP PRB1 QPCT
Column: main.nxml--Construct
Caption: method used to evaluate discriminant validity. The values in the leading diagonal entry of **Table 3**  Descriptive items and correlationsDMSMPMTLMRMSWMENECSC

Paper: PMC9837209
